Paper: PMC4552979
Gene lists read by software from the paper's tables and supplementary files (Rummagene). Names were converted to human gene symbols, whatever the organism studied; row order is not kept.

Column: 13104_2015_Article_1342.nxml--Gene_name
Caption: for quantification of the transcriptional levels of the evaluated genes are shown in Table **3**  PCR primers, accession or contig numbers, amplicon sizes and PCR efficienciesCATGPX1MNSODHMOX1HSP70MTBHIF1ACYP1ACYP3AGSTP1P53BCLXIGFBP1BMAPK1CASP3BTNFRSF1AACTBEEF1ABRPL13UBA52
Genes (16): ACTB, BCL2L1, CAT, CYP3A4, GPX1, GSTP1, HIF1A, HMOX1, HSPA1A, MAPK1, NCAPG2, RPL13, SOD2, TNFRSF1A, TP53, UBA52
